Source: Rummagene, which extracts columns of genes from supplementary tables. Genes are given as human symbols even where the study used another organism, and not in the table's order.

Genes (19): AGTPBP1, ATAT1, CEP290, CPAP, EZH2, HDAC2, HDAC3, HDAC6, HDAC8, NEK1, OFD1, PRPF6, PRPF8, SIRT2, SMYD2, TTLL3, TTLL4, ULK3, WDR5
Column: Table_1.XLS-Sheet1-Unnamed_1
Caption: Click here for additional data file

Genes (102): ARL13B, ARL3, ARL6, ARMC9, B9D1, BBS1, BBS10, BBS12, BBS2, BBS4, BBS5, BBS7, BBS9, C2CD3, CBY1, CC2D2A, CDK20, CEP104, CEP120, CEP162, CEP19, CEP192, CEP20, CEP295, CEP43, CEP44, CEP76, CEP83, CEP97, CIBAR1, CILK1, CPLANE1, CPLANE2, DYNC2H1, DYNC2I1, DYNC2I2, DYNC2LI1, DYNLL1, DYNLT1, DYNLT2B, EFCAB7, EVC, EVC2, FBF1, FUZ, IFT122, IFT140, IFT172, IFT20, IFT25, IFT27, IFT38, IFT43, IFT46, IFT52, IFT54, IFT56, IFT57, IFT74, IFT80, IFT81, IFT88, INPP5E, IQCE, KATNB1, KIAA0753, KIF3A, KIF3B, KIFAP3, LZTFL1, MIB1, MKKS, MKS1, OFD1, PIBF1, RAB23, RABL2A, RPGRIP1L, SASS6, SCLT1, TCTN1, TCTN2, TCTN3, TEDC1, TEDC2, TMEM107, TMEM17, TMEM216, TMEM231, TMEM67, TRAPPC11, TTBK2, TTC21B, TTC23, TTC8, TUBD1, TUBE1, TULP3, TXNDC15, WDPCP, WDR19, WDR35
Column: Table_1.XLS-Sheet2-Cilia_genes
Caption: Click here for additional data file

Genes (24): ARL13B, B9D1, BBS2, CBY1, CEP192, CEP76, CIBAR1, IFT20, IFT25, IFT38, IFT46, IFT80, IFT88, KATNB1, RABL2A, RPGRIP1, TCTN3, TEDC1, TEDC2, TMEM107, TMEM17, TMEM216, TMEM67, TXNDC15
Column: Table_1.XLS-Sheet2-Unnamed_3
Caption: Click here for additional data file

Genes (24): AGTPBP1, ATAT1, CEP290, CPAP, EIF4A3, EZH2, HDAC2, HDAC3, HDAC6, HDAC8, MAGOH, NEK1, OFD1, PRPF6, PRPF8, RBM8A, SIRT2, SMYD2, SON, SRSF1, TTLL3, TTLL4, ULK3, WDR5
Column: fncel-16-809917.nxml--Affected_gene
Caption: that are characterized by neurological symptoms highlighting the importance of cilia in neuronal development (**Table 1**)  Cilia related genes and epigenetic alterations that have been studied in neurodevelopment and cancerAGTPBP1 (CCP1)AGBL5 (CCP5)CCP1Ccp1 and Ccp6HDAC6TTLL3TTLL4Arl13bBBS1-19CEP290CPAPNEK1OFD1SmoCDK20 aka CCRKULK3STK36 aka FusedPRPF8PRPF6PRPR31SONSANS/USH1gSRSF1MAGOHRBM8AEIF4A3HDAC3HDAC8HDAC2SIRT2ATAT1WDR5EZH2SMYD2MLL2G9A/GLP

Paper: PMC8918543
